Paper: PMC10118126 (part 2 of 2)
Gene lists read by software from the paper's tables and supplementary files (Rummagene). Names were converted to human gene symbols, whatever the organism studied; row order is not kept.

Column: pbio.3002058.s002.xlsx-Associated_genes-Cocaine-Related_Disorders; pbio.3002058.s005.xlsx-cocaine-related_disorders-Unnamed_0
Genes (85): APOL2 ARC ATP9B BCHE BDNF CALM1 CALM2 CAMK2A CAMK2B CAMK4 CARTPT CCKBR CES1 CES2 CHRM5 CNR1 COL21A1 COMT CREB1 CRH CRHBP CRHR1 CRHR2 DRD1 DRD2 DRD3 EGR1 EHMT2 FDFT1 FGF2 FOS FOSB GABBR1 GABRA2 GABRG2 GAD1 GAD2 GCC1 GDNF GHRL GPHN GPSM1 GRIA1 GRIA2 GRIN1 GRM5 HCRT HCRTR1 HDAC4 HDAC5 HOMER1 HOMER2 HTR1A HTR1B HTR2A ILK JUND KLHL5 LRRC7 MANEA MAPK1 MAPK3 MECP2 NGF NPY NPY2R NR3C1 NTRK2 OPRK1 OPRM1 PDYN POMC PRL PRMT6 RPS6KA5 SCARB1 SIGMAR1 SLC1A2 SLC6A3 SMAD3 SMARCA4 SNCA SYT13 TACR3 TYK2

Column: pbio.3002058.s002.xlsx-Associated_genes-Dementia; pbio.3002058.s005.xlsx-dementia-Unnamed_0
Genes (15): ABCA7 APOE APP BIN1 CD2AP CLU CP DNMT1 EPHA1 GRN MAPT PICALM SLC6A3 SLC9A8 TREM2

Column: pbio.3002058.s002.xlsx-Associated_genes-Depressive_Disorder; pbio.3002058.s005.xlsx-depressive_disorder-Unnamed_0
Genes (251): A2M AANAT ABCB1 ACSL4 ADCY5 ADCY7 ADCY8 ADCYAP1 ADORA2A ADRA2A ADRB1 AGT AKT1 ALB ALG8 ALK ANKK1 APP APRT AQP4 ARRB2 ARTN ATF3 ATF4 ATP1A3 ATP2A2 ATXN3 BAG1 BCL2 BDNF BICC1 BMAL1 BRCA1 CACNA1C CADM1 CALM2 CAMK2A CARTPT CDH13 CDKN2A CHAT CHRM2 CHRNA2 CHRNA4 CHRNA6 CHRNB3 CLOCK CMKLR1 CNR1 CNR2 COMT CPLX1 CPLX2 CREB1 CRH CRHBP CRHR1 CRHR2 CRY1 CRY2 CSMD2 CYP2D6 DEAF1 DGKB DISC1 DIXDC1 DKK4 DLG4 DPP4 DPYSL2 DRD1 DRD2 DRD3 DRD4 DRD5 DTNBP1 DUSP1 DUSP4 DUSP6 EGR3 FEV FGF17 FGF2 FGF20 FGFR1 FGFR2 FKBP5 FOLH1 FTH1 FTL FTO GABPA GABRA3 GABRA6 GABRB3 GAD1 GAL GAP43 GFAP GH1 GHRL GLO1 GLUL GNB1 GNB3 GPX1 GRIA1 GRIA3 GRID1 GRIK3 GRIN2A GRIN2B GRM1 GRM7 GRN GRPR GSK3A GSK3B GSTM1 GSTT1 GYPE HCN1 HCRT HCRTR1 HDAC5 HDAC6 HDAC9 HOMER1 HP HSD11B1 HSPB3 HTR1A HTR1B HTR1D HTR2A HTR2C HTR3A HTR3B HTR4 HTR7 HTT IDO1 IGF1 IL18 IL1B IL6R IMPA2 KCNJ6 KCNK2 LGI1 LIF LTA4H M6PR MAOA MAOB MAP2K5 MAPK3 MAPK8 MC1R MCHR1 MED12 MIF MMAB MTHFR MTR NCAM1 NEFM NGF NGFR NOS1 NOS2 NOS3 NPAS2 NPY NPY1R NR1D1 NR3C1 NR3C2 NRG1 NRXN1 NTRK2 NTS OAS2 OPRK1 OPRM1 OXT OXTR P2RX7 PCLO PDE1B PDE4A PDE4B PDE4D PDYN PENK PER2 PER3 PEX5L PITX3 PMCH PNOC POMC PPP1R1B PPP3CC PRKCI PRNP PSEN1 PTGS2 PYY RAC1 RELN RGS1 RNF123 RORA S100A10 S100B SAT1 SERPINA6 SFRP1 SGCE SLC18A1 SLC18A2 SLC1A1 SLC1A2 SLC6A1 SLC6A3 SLCO1C1 SNAP25 SOD1 SOD2 SRD5A1 STAT3 STIP1 STMN1 SYN1 TAC1 TBX19 TGFB1 TH TIMELESS TLE1 TNF TNFRSF1A TPH2 TRH TTR UCN VEGFA VGF WFS1 WWC1

Column: pbio.3002058.s002.xlsx-Associated_genes-Dystonia; pbio.3002058.s005.xlsx-dystonia-Unnamed_0
Genes (19): ACTB ANO3 ATP1A3 CACNA1B CHRNA4 CIZ1 CYP2D6 GCH1 GNAL PRKRA PRRT2 SCP2 SERAC1 SLC2A1 SLC30A10 TAF1 TH THAP1 TOR1A

Column: pbio.3002058.s002.xlsx-Associated_genes-Epilepsy; pbio.3002058.s005.xlsx-epilepsy-Unnamed_0
Genes (57): ABCB1 ADRA2A AKT1 ALB AUTS2 BDNF CHD2 CHRM1 CHRM2 CNTNAP2 FLNA FOLR1 FOS FOSB GABRB3 GFAP GPX1 GRIN2A GRIN2B GRM1 HCN1 ILK KCNAB2 KCNH1 KCNQ2 L2HGDH MEF2C NPY NPY2R OPRD1 OPRM1 P2RX2 P2RX4 PCDH19 POLG POMC RAB39B SCN1A SCN2A SCN8A SLC12A2 SLC12A5 SLC1A1 SLC1A2 SLC1A3 SLC4A10 SPARCL1 STAMBP STX1B SYNGAP1 TGFB1 TSC1 TSC2 TXNRD1 UBE3A VDAC1 VDAC2

Column: pbio.3002058.s002.xlsx-Associated_genes-Epilepsy_Temporal_Lobe; pbio.3002058.s005.xlsx-epilepsy__temporal_lobe-Unnamed_0
Genes (30): APOE BDKRB1 BDKRB2 CALHM1 CNR1 GABBR1 GABBR2 GRM1 GRM2 GRM3 GRM4 GRM5 KCNC4 KDR NPY NPY2R P2RX4 P2RX7 PDYN PRNP SCN1A SCN1B SLC12A2 SLC12A5 SLC1A1 SLIT2 TEK TRPV1 VDR VEGFA

Column: pbio.3002058.s002.xlsx-Associated_genes-Frontotemporal_Lobar_Degeneration; pbio.3002058.s005.xlsx-frontotemporal_lobar_degenerati-Unnamed_0
Genes (10): CHMP2B FUS GRN ITM2B MAPT SIGMAR1 TARDBP TBK1 TBP TMEM106B

Column: pbio.3002058.s002.xlsx-Associated_genes-Glioblastoma; pbio.3002058.s005.xlsx-glioblastoma-Unnamed_0
Genes (57): APC BCHE BHLHE40 BMI1 BRD2 BRD4 CD9 CDK6 CHI3L1 CSTB CTNND2 CTSB CTSK DAXX DUSP6 EGF EGFR FAT1 FN1 GDNF GSTT1 H2AX H3-3A H3C2 HES1 HEY1 HIF1A IL1B JAG1 JAG2 LTBP4 LZTR1 MDM4 MET MGMT MMP9 MYC NCOR1 NDRG1 NF1 NOTCH1 NOTCH2 NOTCH3 PDGFRA PIM1 PML POLK PTEN PTK2 RECK RUNX1 SUZ12 TES TGM2 TNFSF10 VEGFA ZBTB7A

Column: pbio.3002058.s002.xlsx-Associated_genes-Glioma; pbio.3002058.s005.xlsx-glioma-Unnamed_0
Genes (87): ACVR1 ALK APC APOD ATM ATP1B2 ATR ATRX BMI1 BRAF CAT CDKN2A CDKN2B CDKN2C CHI3L1 CIC CLCN2 CLCN3 CLCN5 DMBT1 DMXL1 EGFR ERBB2 FAM107A FBXW7 FGF2 FGFR1 FTH1 FUBP1 GDNF GSTP1 H3-3A H3-3B H3C1 H3C10 H3C11 H3C12 H3C2 H3C3 H3C4 H3C6 H3C7 H3C8 HLA-A HLA-B HLA-C IDH1 KLF6 MDK MDM2 MGMT MSH2 MYB MYBL1 MYLK NBN NF1 NTRK1 NTRK2 NTRK3 PHLDB1 PIK3CA PIK3R1 PLK1 PMS2 POT1 PPM1D PSD3 PTEN PTGS2 QKI RAF1 ROS1 RTEL1 SLC5A5 SOD1 SPP1 STAG2 STMN1 SUZ12 TERT TFRC TNF TNFSF10 XAF1 XBP1 XRCC1

Column: pbio.3002058.s002.xlsx-Associated_genes-Gliosarcoma; pbio.3002058.s005.xlsx-gliosarcoma-Unnamed_0
Genes (14): CYP2B6 CYP2C18 EGFR FGFR1 FGFR3 IDH1 LZTR1 MGMT NFKBIA POR PPARG TACC1 TACC3 VEGFA

Column: pbio.3002058.s002.xlsx-Associated_genes-Heroin_Dependence; pbio.3002058.s005.xlsx-heroin_dependence-Unnamed_0
Genes (14): BDNF CEBPB CEBPG DRD2 ENO2 GABRA2 HAT1 JUN NGF OPRM1 PDK1 POMC PRKCB RETN

Column: pbio.3002058.s002.xlsx-Associated_genes-Huntington_Disease; pbio.3002058.s005.xlsx-huntington_disease-Unnamed_0
Genes (13): AIFM1 CNR1 DIABLO FAAH GDNF HTT IP6K2 MAOA MAOB OGG1 RCAN1 SLC29A1 SLC2A3

Column: pbio.3002058.s002.xlsx-Associated_genes-Hyperalgesia; pbio.3002058.s005.xlsx-hyperalgesia-Unnamed_0
Genes (69): ADM AGER AGT AIF1 ALOX5 AVP BDKRB1 BDKRB2 CACNA1H CACNA2D1 CALCA CAMK2A CARTPT CCKBR CCL2 CNR1 CNR2 COMT CRHR1 CSK DRD3 EDN1 FOS GAL GDNF GFAP GRIN1 GRIN2B HMGB1 HOXD1 HTR2A IGF1 IL1B INSR ITGA2 MAPK1 MAPK3 MAPK7 MAPK8 MAPK9 MC1R MPZ NGF NOS1 NOS2 NTF3 OPRM1 P2RX2 P2RX3 PDYN PNOC PRKCE PRKCG PRKCZ PROK2 PROKR1 PTGER1 PTGS1 PTGS2 RAF1 SLC12A5 SPARC SYN2 TAC1 THBD TNF TNFRSF11B TRPV1 VIP

Column: pbio.3002058.s002.xlsx-Associated_genes-Intellectual_disability_X-linked; pbio.3002058.s005.xlsx-Intellectual_disability_X-link-Unnamed_0
Genes (20): ARHGEF9 ATRX CASK DLG3 FGD1 GDI1 IQSEC2 MAOA OPHN1 PCDH19 PQBP1 PTCHD1 RAB39B RAB40AL SLC6A8 SYP UPF3B ZNF41 ZNF674 ZNF711

Column: pbio.3002058.s002.xlsx-Associated_genes-Language_Development_Disorders; pbio.3002058.s005.xlsx-language_development_disorders-Unnamed_0
Genes (11): BCL11A CNTNAP2 DPYD ERF FOXP2 GRIN2A KCNA2 NRXN1 PTEN SETBP1 SHANK3

Column: pbio.3002058.s002.xlsx-Associated_genes-Learning_Disorders; pbio.3002058.s005.xlsx-learning_disorders-Unnamed_0
Genes (25): ACHE APOD APP BCL2 GRIA1 HMOX1 HTR1A HTR7 IL1B KL MAPT MECP2 NF1 PDE1B PNOC POR PSEN1 RNF135 SIGMAR1 SLC17A6 SLC17A7 SYP TH TRH VEGFA

Column: pbio.3002058.s002.xlsx-Associated_genes-Marijuana_Abuse; pbio.3002058.s005.xlsx-marijuana_abuse-Unnamed_0
Genes (27): ABCB1 AKT1 APOL2 CALM1 CALM2 CAMK2B CHRM5 CNR1 CNR2 COMT DRD2 DRD4 EGFR FAAH FDFT1 GAL GCC1 HCRT IL1B MAPK14 NCAM1 NRG1 PDYN PENK PTGS2 RGS17 SCARB1

Column: pbio.3002058.s002.xlsx-Associated_genes-Migraine_Disorders; pbio.3002058.s005.xlsx-migraine_disorders-Unnamed_0
Genes (34): ARMS2 ASTN2 ATP1A2 CACNA1A CALCA CDCA2 DOCK4 EDNRA FGF6 FHL5 GJA1 GPR149 HEY2 HPSE2 HTR2A ITPK1 JAG1 LRP1 MEF2D MPPED2 NOTCH4 NRP1 PHACTR1 PLCE1 PRDM16 PRRT2 SCN1A SPINK2 TGFBR2 TNF TSPAN2 WSCD1 YAP1 ZCCHC14

Column: pbio.3002058.s002.xlsx-Associated_genes-Multiple_Sclerosis; pbio.3002058.s005.xlsx-multiple_sclerosis-Unnamed_0
Genes (34): APOE BCHE CASP1 CBLB CD40 CD58 CD6 CLDN11 CLEC16A CNR1 HLA-DPB1 HLA-DRA HLA-DRB1 ICAM1 IL17A IL1B IL7R IRF8 KCNJ10 KIF1B MCAM NLRP3 P2RX7 POMC RBPJ SELE SLC11A1 STAT4 TNFAIP3 TNFRSF1A TNFSF14 TYK2 VCAM1 VDR

Column: pbio.3002058.s002.xlsx-Associated_genes-Narcolepsy; pbio.3002058.s005.xlsx-narcolepsy-Unnamed_0
Genes (14): CHKB CPT1B CTSH HCRT HCRTR2 HLA-DRB1 MOG P2RY11 PENK SOCS2 TAC1 TNFSF4 TRH ZNF365

Column: pbio.3002058.s002.xlsx-Associated_genes-Neuralgia; pbio.3002058.s005.xlsx-neuralgia-Unnamed_0
Genes (19): AGER ANTXR2 CACNA2D1 CALCA CRLF1 CXCR4 CYP17A1 GAL GFRA1 GRM5 HMGB1 HTR2C MBD1 NTRK1 OPRM1 SCN9A TAC1 TNF TRPV1

Column: pbio.3002058.s002.xlsx-Associated_genes-Neurofibromatosis_1; pbio.3002058.s005.xlsx-neurofibromatosis_1-Unnamed_0
Genes (24): BRAF ERCC4 FANCA FANCB FANCC FANCE FANCF FANCG FANCI FANCL FANCM GNAS KITLG MAP2K1 MLH1 MSH2 MSH6 NF1 PMS2 POLA1 PTPN11 RAF1 SPRED1 UBE2T

Column: pbio.3002058.s002.xlsx-Associated_genes-Obsessive_compulsive_disorder; pbio.3002058.s005.xlsx-obsessive-compulsive_disorder-Unnamed_0
Genes (12): BDNF CCKBR GABBR1 HTR1D HTR2A KCNH5 KCNK10 MOG NRXN3 OLIG2 SLC1A1 SLITRK5

Column: pbio.3002058.s002.xlsx-Associated_genes-Parkinson_Disease; pbio.3002058.s005.xlsx-parkinson_disease-Unnamed_0
Genes (100): ABCB1 AIF1 ANO3 ATP13A2 ATP1A3 ATP6AP2 ATXN2 ATXN3 BAG5 BDNF BST1 CHCHD2 CP CSF1R CYP2D6 CYP2E1 DCTN1 DDC DDIT4 DNAJC6 DRD1 DRD2 EDN1 EIF4G1 EPHB4 FBP1 FBXO7 FTL GAK GBA1 GCH1 GDNF GFAP GNAL GPX1 GRN GSTA4 GSTM1 GSTP1 HGF HLA-DRA HLA-DRB5 HMOX1 HSPA1A HSPA9 HTRA2 HTT IGF1R IGF2 IGF2R INS INSR IPPK JPH3 KCNJ4 LRRK2 LYST MAG MAOA MAOB MAP3K5 MAPT MTA1 NGF NOS1 NQO1 NR4A2 OPA3 PANK2 PARK7 PINK1 PLA2G6 PRKRA RAB39B RPL14 RPL23A RPL6 RPS8 SGCE SLC18A2 SLC30A10 SLC39A14 SLC41A1 SLC6A3 SNCA SNCAIP SOD1 SOD2 SPG11 SYNJ1 TAF1 TALDO1 TBP THAP1 TNF TOR1A UCHL1 VPS13A VPS35 WDR45

Column: pbio.3002058.s002.xlsx-Associated_genes-Parkinsonian_Disorders; pbio.3002058.s005.xlsx-parkinsonian_disorders-Unnamed_0
Genes (26): ALDH1A1 ALDH1A2 ATP13A2 ATP1A3 DCTN1 DDC DRD2 GBA1 GDNF GSR HTRA2 LRRK2 MAPT NGF PARK7 PARP1 PDYN PINK1 POLG PRKCD PRKRA PRL SLC18A2 SLC30A10 SNCA TH

Column: pbio.3002058.s002.xlsx-Associated_genes-Schizophrenia; pbio.3002058.s005.xlsx-schizophrenia-Unnamed_0
Genes (730): A1BG ABCA1 ABCB1 ACHE ACP1 ACSL6 ACSM1 ACTB ACTR2 ADAM12 ADAMTS3 ADAMTSL3 ADARB1 ADCY7 ADCYAP1 ADCYAP1R1 ADK ADM ADNP2 ADORA1 ADORA2A ADRA1A ADRA2A ADSS2 AFG2A AGA AGER AHI1 AKR1A1 AKT1 ALDH1A1 ALDH1A2 ALDH3B1 ALK ALS2CL AMACR AMBRA1 ANK3 ANKK1 APBA2 APC APOA4 APOD APOE APOL2 APOL4 AQP4 ARC ARHGAP1 ARHGAP18 ARHGEF11 ARVCF ASAH1 ASTN2 ATF4 ATM ATP2A2 ATXN2 AUTS2 AVP AVPR1A B3GAT1 B3GAT2 B3GNT2 BACE1 BAG1 BCL11A BCL2 BCL9 BDNF BECN1 BHLHE40 BID BLOC1S1 BLOC1S3 BRAP BRCA1 BRD1 BTBD9 BTC BTG1 C1QB CACNA1B CACNA1C CACNA1F CACNB2 CACNG2 CADPS2 CALB1 CALY CAMK2B CAMKK2 CASP3 CASP4 CAV1 CBS CCDC137 CCDC68 CCDC86 CCK CCL2 CCNA2 CCND1 CCND2 CD163 CDC42 CDC42SE2 CDK5 CDK5R1 CDKN1C CEACAM21 CGNL1 CHAT CHD4 CHEK1 CHGA CHGB CHI3L1 CHL1 CHRM1 CHRM2 CHRM4 CHRM5 CHRNA3 CHRNA4 CHRNA5 CHRNA7 CHRNB2 CKB CLDN5 CLOCK CLU CMYA5 CNIH3 CNNM2 CNP CNR1 CNR2 CNTNAP2 COMT CP CPLX1 CPLX2 CREB1 CRH CRMP1 CSF2RA CSF2RB CSMD1 CSMD2 CSNK1E CSPG5 CTCF CTNNA2 CTNNB1 CTNND2 CTRL CTSK CTXN3 CYFIP1 CYP1A2 CYP2D6 CYP2E1 CYP3A4 DAAM2 DAO DAZAP1 DBN1 DCC DCDC2 DCLK1 DDO DDR1 DGCR2 DGCR6 DGCR8 DICER1 DISC1 DIXDC1 DKK3 DKK4 DLG1 DLG2 DLG3 DLG4 DLGAP1 DLGAP2 DLX1 DNM1 DNMT1 DNMT3B DOCK4 DPYD DRD1 DRD2 DRD3 DRD4 DTNBP1 DYM EDEM2 EFNB2 EGR3 EGR4 EIF2S1 EIF5 ELAVL2 EML5 EMX2 EN1 EN2 ENO2 ERBB3 ERBB4 ESAM F2 FABP5 FABP7 FADS2 FAM3D FAS FASTKD5 FBP1 FBXO45 FEZ1 FGF2 FGFR1 FGFR2 FMR1 FOLH1 FOXP2 FSTL1 FUT8 FXYD1 FXYD6 FYN GABARAP GABBR1 GABRA1 GABRA4 GABRA5 GABRA6 GABRB1 GABRB2 GABRB3 GABRD GABRG2 GAD1 GAD2 GAP43 GCH1 GCLC GDNF GFAP GFRA1 GFRA3 GJA8 GLO1 GLUL GNAL GNAO1 GNAS GNB1L GNB3 GNPAT GPM6A GPR153 GPR78 GPS1 GRB10 GRB2 GRIA1 GRIA2 GRIA3 GRIA4 GRID1 GRIK1 GRIK2 GRIK3 GRIK4 GRIK5 GRIN2A GRIN2B GRIN2D GRIN3A GRK6 GRM1 GRM2 GRM3 GRM4 GRM5 GRM7 GRM8 GRN GSK3A GSK3B GSN GSTM1 GSTM2 GSTP1 GSTT1 GSTT2 H1-4 H2AX HAGH HCRTR1 HDAC1 HDAC2 HDAC3 HDAC4 HDAC9 HHAT HINT1 HK1 HLA-A HLA-B HLA-C HLA-DRB1 HLA-E HMGA1 HMOX1 HNRNPA3 HOMER1 HOMER2 HP HPGDS HPS4 HRH1 HSPA12A HSPA1A HSPA1L HSPA9 HTR1A HTR1F HTR2A HTR2C HTR3A HTR3B HTR3D HTR4 HTR5A HTR6 HTR7 ICAM1 IDE IGF2 IGF2BP2 IL17C IL18 IL18R1 IL1B IL3RA IL6R IMPA2 INPP5A IPO5 ITGA8 ITGAM ITGB3 ITIH3 JAG1 JAG2 JARID2 JUN KCNB1 KCNH2 KCNH6 KCNJ3 KCNN3 KCNQ2 KCNQ3 KCNS3 KCTD12 KDM2B KDR KIF17 KIF2A KLF12 KLF5 KMO KPNA1 KPNA3 KREMEN1 LAMA1 LAMA2 LARS2 LASP1 LHX6 LIFR LMAN2L LMOD2 LPAR1 LPL LRP1 LRP2 LRP8 LRRTM1 LSAMP LTA LYRM4 MAD1L1 MAG MAGEC1 MAGI1 MAGI2 MAOA MAOB MAP2K7 MAP6 MAPK1 MAPK14 MAPK3 MAPK8 MARK2 MBD2 MBNL1 MBP MCAT MCHR1 MCHR2 MDGA1 MDH1 MDK ME2 MED12 MED15 MEGF10 MET MICB MLC1 MMP9 MOG MPZL1 MSRA MTHFD1 MTHFR MTNR1A MTOR MTR MYO16 MYO5B MYO9B MYT1L NAV1 NCAM1 NCAN NDE1 NDEL1 NDP NDST3 NDUFS1 NDUFV1 NDUFV2 NEFL NEUROG1 NFASC NGFR NKAPL NLGN1 NLGN2 NNMT NOS1 NOS1AP NOTCH4 NPAS1 NPAS2 NPAS3 NPTN NPY NPY1R NQO2 NR2E1 NR3C1 NR4A2 NRG1 NRG3 NRGN NRIP1 NRN1 NRXN1 NRXN2 NRXN3 NTF3 NTNG1 NTNG2 NTRK1 NTRK2 NTRK3 NTS NUFIP2 NUMBL OLIG2 OPA1 OPCML OPRM1 OXSR1 OXT OXTR PAFAH1B1 PAG1 PAH PAK2 PANK2 PAWR PAX6 PBRM1 PCDH17 PCDH8 PCK1 PCM1 PCNT PDE4A PDE4B PDE4D PDE7B PDGFRB PDIK1L PDLIM5 PDYN PDZK1 PEMT PGBD1 PHB1 PI4K2B PI4KA PICK1 PIK3C3 PIK3CA PIK3CB PINK1 PIP4K2A PIP4K2C PITPNM1 PITX3 PKNOX2 PLA2G4A PLA2G4B PLA2G4C PLA2G6 PLAA PLAT PLCB1 PLCL2 PLEKHA6 PLLP PLP1 PLSCR4 PLXNA2 PML PMP2 PNPO PPARA PPARGC1A PPIA PPP1R1B PPP1R9B PPP3CC PPP3R1 PRDX6 PRKCA PRL PRODH PRSS16 PSAT1 PSD PSD3 PSEN2 PTGER3 PTGS1 PTGS2 PTPN1 PTPN21 PTPN5 PTPN6 PTPRA PTPRZ1 PVALB QKI R3HDML RAI1 RANBP9 RAPGEF6 RARA RASD2 RB1CC1 RBP1 RCBTB1 RELA RELN REST RGS12 RGS2 RGS5 RGS9 RIMS2 RIMS3 RTKN2 RTN4 RTN4R S100B SAP30BP SBNO1 SBNO2 SDCCAG8 SDF4 SDHA SELENBP1 SEMA3A SEMA3D SERPINI1 SETD1A SETDB1 SH3PXD2A SHANK1 SHANK3 SHMT1 SIGMAR1 SIRPB1 SIRT1 SLC12A2 SLC12A5 SLC17A6 SLC17A7 SLC18A1 SLC18A2 SLC1A1 SLC1A2 SLC1A3 SLC1A6 SLC25A27 SLC26A8 SLC30A3 SLC38A2 SLC6A1 SLC6A11 SLC6A12 SLC6A3 SLC6A5 SLC6A9 SLC7A10 SLIT3 SMAD5 SMARCA2 SNAP29 SNCB SNX31 SOCS2 SOD2 SOX10 SOX5 SP1 SP4 SPTBN2 SREBF1 SREBF2 SRGAP3 SRR SST ST3GAL1 ST6GALNAC1 ST8SIA2 STH STON2 STX1A STXBP1 SULT4A1 SV2A SYN1 SYN2 SYN3 SYNGAP1 SYNGR1 SYP SYT11 TAC1 TACR3 TAP1 TAP2 TAPBP TBP TCF4 TCF7L2 TDO2 TEKT5 TET1 TF TGFB1 TGM2 THBS1 TLR2 TLR3 TLR4 TMSB10 TNF TNFRSF1A TNFSF13 TNIK TNXB TOP3B TPH2 TPT1 TRAK1 TRMT2A TRRAP TSNARE1 TSPAN18 TSPAN8 TXNDC5 UCP2 UHMK1 ULK4 UNC5C VIP VIPR2 VLDLR VPS35 VPS39 VRK2 VSNL1 XBP1 XRCC1 XRCC4 YWHAE ZDHHC8 ZIC2 ZKSCAN4 ZNF480 ZNF530 ZNF565 ZNF74 ZNF804A

Column: pbio.3002058.s002.xlsx-Associated_genes-Seasonal_Affective_Disorder; pbio.3002058.s005.xlsx-seasonal_affective_disorder-Unnamed_0
Genes (17): BMAL1 CLOCK CRY1 CRY2 DRD4 FKBP5 HTR2A HTR2C MTHFR NPAS2 NPY NR1D1 OPN4 PDE4A PER3 RORA TPH2

Column: pbio.3002058.s002.xlsx-Associated_genes-Spastic_Paraplegia_Hereditary; pbio.3002058.s005.xlsx-spastic_paraplegia_hereditary-Unnamed_0
Genes (64): ADAR AFG3L2 ALDH18A1 ALS2 AMPD2 AP4B1 AP4E1 AP4M1 AP4S1 ARL6IP1 ARSI ATL1 B4GALNT1 BSCL2 CCT5 CYP2U1 CYP7B1 DDHD1 DDHD2 DSTYK ENTPD1 ERLIN2 FA2H GAD1 GBA2 GJC2 KIDINS220 KIF1A KIF5A L1CAM MARS2 MFN2 MTPAP NIPA1 NKX6-2 NT5C2 OPA3 PCDH12 PGAP1 PLP1 PNPLA6 POLR3A PQBP1 PSEN1 REEP1 REEP2 RTN2 SACS SERAC1 SLC16A2 SLC25A46 SLC33A1 SPAST SPG11 SPG21 SPG7 TFG USP8 VAMP1 VPS37A WDR48 ZEB2 ZFYVE26 ZFYVE27

Column: pbio.3002058.s002.xlsx-Associated_genes-Substance_Withdrawal_Syndrome; pbio.3002058.s005.xlsx-substance_withdrawal_syndrome-Unnamed_0
Genes (47): ADCY1 ADCY8 ADORA1 ADORA2A ARL6IP5 AVP BDNF CCKBR CHRM5 CHRNA5 CHRNA6 CHRNA7 CHRNB2 CNR1 CREB1 CRH DRD2 FAAH FOS GNAI1 GNAO1 GNAS GRIA1 GRIA2 GRIN2A HCRT HCRTR1 HRH1 HRH2 HTR2C MAPK1 MAPK3 MMP9 NOS2 NPTX2 NPY NPY2R OPRD1 OPRK1 OPRL1 PER1 PER2 PER3 PNOC POMC PRL SLC6A1

Column: pbio.3002058.s002.xlsx-Associated_genes-Tobacco_Use_Disorder; pbio.3002058.s005.xlsx-tobacco_use_disorder-Unnamed_0
Genes (13): AHR BDNF CHRNA3 CHRNA5 CHRNA7 CYP2D6 DRD2 HTR2A LCP1 LYSMD3 OPRM1 PLEKHG1 RPTOR

Column: pbio.3002058.s002.xlsx-Associated_genes-Williams_Syndrome; pbio.3002058.s005.xlsx-williams_syndrome-Unnamed_0
Genes (18): BAZ1B BCL7B BUD23 CLDN3 CLDN4 CLIP2 DLG4 ELN FKBP6 FZD9 GTF2I GTF2IRD1 LIMK1 METTL27 MLXIPL POM121 RFC2 TBL2

Column: pbio.3002058.s002.xlsx-Associated_genes-Opioid-related_disorders
Genes (5): BMPER CES1 NAV3 PENK TTC9

Column: pbio.3002058.s002.xlsx-Associated_genes-Delirium
Genes (7): APOE DRD2 DRD3 IGF1 LIF SLC6A3 TH

Column: pbio.3002058.s002.xlsx-Associated_genes-Depression_postpartum
Genes (5): HP1BP3 HTR1A MTHFR OPRM1 PER2

Column: pbio.3002058.s002.xlsx-Associated_genes-Morphine_dependence
Genes (7): CREB1 GRIA1 GRIN2A MMP9 NOS1 OPRL1 OPRM1

Column: pbio.3002058.s002.xlsx-Associated_genes-Motor_skills_disorders
Genes (7): AKAP5 CLN6 DISC1 FGFR2 OGG1 PTEN SHANK1

Column: pbio.3002058.s002.xlsx-Associated_genes-Oligodendroglioma
Genes (7): DTX1 GDNF HES1 HEY1 IDH1 IDH2 POT1

Column: pbio.3002058.s002.xlsx-Associated_genes-Panic_disorder
Genes (5): ADORA2A ADRA2A CCKBR COMT INS

Column: pbio.3002058.s002.xlsx-Associated_genes-Sleep_disorders
Genes (7): BHLHE41 CHRNA4 CHRNB2 HTR7 IL1B POMC SLC6A3

Column: pbio.3002058.s002.xlsx-Associated_genes-Tremor
Genes (9): ACHE ADORA2A ADRB2 ATP7A CHRM4 CYP2D6 HTR1A SCN8A TRH

Column: pbio.3002058.s007.csv--Gene
Caption: Raw data available at http://human.brain-map.org/. The information for canonical expression modules are available as **S6 Table**  Includes 30 genes associated with brain disorders included in the current study that overlap with the 142 marker genes used to differentially distinguish the MTG cell types in Hodge and colleagues [15].These genes form a highly differentially stable group, indicating strong cell type specificity, several uniquely associated with a disease.(CSV)  Click here for additional data file
Genes (30): BCHE CCDC68 CNR1 CSF1R CUX2 HGF HPSE2 HTR2C IGFBP3 MEGF10 MME MYO5B NOS1 NPY NPY2R NR4A2 NTNG1 PAWR PCOLCE2 PDGFRA PENK PLCXD3 SLC1A3 SLC9A9 SP8 SPP1 TAC1 TGFBR2 TH VIP
